Source: Rummagene, which extracts columns of genes from supplementary tables. Genes are given as human symbols even where the study used another organism, and not in the table's order.

Genes (174): ABCA7 ACE ACHE AGER AGFG2 AP4M1 APOC1 APOE ARFGAP2 ARHGAP45 ARRB2 ATG16L1 AZGP1 BCAM BCKDK BCL3 BCL7C BIN1 CAMTA2 CASP2 CCDC25 CD2AP CD46 CD55 CD79B CEACAM19 CELF1 CIRBP CLASRP CLPTM1 CNOT3 CNPY4 COPS6 CR1 CREBZF DAZAP1 DEDD DERL2 DGKD DPY19L4 EED EML2 ENO3 EPHX2 ERCC1 ERCC2 ERCC3 FAM193B FBRS FBXL19 FCSK FERMT2 FNBP4 FOSB FTSJ3 FUS GAL3ST4 GEMIN7 GIGYF1 GIGYF2 GPATCH8 GPX4 HERC1 HIKESHI HIRIP3 HLA-B HLA-DQB1 HLA-DRB1 HLA-DRB5 IL10RB INO80E INTS8 ITGA2B ITGAL ITGAX IWS1 KANSL1 KCTD13 KIF1C KIF22 KLHDC9 LAMTOR4 LILRB5 LRCH4 LRRC37A2 MADD MAP3K3 MAPK3 MAPT MARK4 MAZ MCM7 ME3 MINK1 MOSPD3 MS4A4A MS4A6A MS4A7 MTCH2 MVP NDUFS2 NECTIN2 NFKBIL1 NFYA NR1H3 NUP160 NUP88 OARD1 OGFOD2 ORAI3 PATL1 PBX2 PCOLCE PELP1 PHKG2 PICALM PILRB PLEKHM1 PLXNA2 PPM1N PPP1R13L PPP1R37 PPP4C PPT2 PRR14 PRSS36 PRSS53 PSMB9 PSMC3 PSMC6 PTK2B PTPMT1 PVR RABEP1 RELB RNF126 RNF167 SCARA3 SEC24B SETD1A SLC39A13 SLTM SRRT STX3 SYT17 SYTL2 TACO1 TAF12 TAF6 TBC1D10B TLCD2 TMEM126B TMEM219 TRAPPC6A TREM2 TRIM35 TRIM4 TRIP4 TRIP6 TSC22D4 TSPAN14 USP3 VAC14 VARS2 VASP YPEL3 ZCWPW1 ZNF180 ZNF227 ZNF232 ZNF3 ZNF747 ZSCAN21 ZSCAN26
Column: pcbi.1013303.s008.xlsx-S1_Table_AD_risk_genes-GID; pcbi.1013303.s008.xlsx-S1_Table_AD_risk_genes-gene_name

Genes (145): ABCA1 ABCA7 ABI3 ACE ACHE ACP2 ADAM10 ADAMTS4 ALDH1A2 ALDH5A1 APH1B APOB APOC1 APOC2 APOC4 APP BACE1 BCAM BCAS3 BCHE BCL2 BCL3 BIN1 BLOC1S3 BZW2 CACNA1G CACNA2D1 CALHM1 CASS4 CBLC CCR2 CCRL2 CD2AP CD33 CDC25B CEACAM16 CELF1 CHRNA2 CHRNA7 CHRNB2 CLASRP CLMN CLNK CLPTM1 CLU CNTNAP2 CNTNAP5 CR1 CRH CRY2 CYP8B1 DPP10 DSG2 ECE1 ECHDC3 EPHA1 ESR1 EXOC3L2 FBXL7 FERMT2 FRMD4A GAB2 GLIS3 GRIN2A GRIN3B GSK3B HARBI1 HBEGF HFE HLA-DRB1 HLA-DRB5 HMGCR HS3ST1 IGSF23 IL1B IL6R INPP5D INSR KIR3DL2 KIT LILRA5 LIPG LRP4 MADD MAN2A1 MAPK8IP1 MAPT MARK4 MMP12 MMP13 MMP3 MS4A2 MS4A4A MS4A4E MS4A6A MT-ND2 MTHFD1L MYO16 NECTIN2 NFIC NKPD1 NME8 OARD1 OR4S1 PACSIN3 PDGFRB PFDN1 PICALM PILRA PLAU PLCG2 PPARG PPP1R13L PPP1R37 PSEN1 PSEN2 PSMA1 PTK2B PVR RBFOX1 RELB RIN3 SCARB1 SCIMP SCN1A SCN8A SLC24A4 SORCS1 SORL1 SPON1 STAT4 SUCLG2 SYNJ1 TCF7L2 TFCP2 TOMM40 TRAPPC6A TREM2 UBE2L3 UBQLN1 VASP VLDLR VSNL1 ZCWPW1 ZNF652
Column: pcbi.1013303.s009.xlsx-S2_Table_Reported_AD_riskgene-APOE

Genes (495): ABCB9 ABHD16A ACAD8 ACHE ACO2 ACTR1B ACTR5 ADAM15 ADAMTSL4 ADGRA2 ADGRB1 ADGRB3 ADIPOR2 AGBL5 AGO3 AGPAT1 AIF1 AKAP10 AKT3 ALDH16A1 ALDOA AMBRA1 AMZ1 ANAPC7 ANKHD1 ANKRD13A ANKRD45 ANKS6 ANP32E AP1G1 AP3B2 APOM ARFGAP2 ARHGAP1 ARHGAP9 ARL14EP ARL3 ARMC6 AS3MT ASH1L ASH2L ASPHD1 ASTN1 ATAT1 ATF6B ATG13 ATG16L1 ATG16L2 ATG2A ATP13A1 ATP2A2 ATP5MK ATP6V1G2 ATPAF2 ATXN7L1 B3GAT1 B9D1 BABAM2 BAG6 BAP1 BIN1 BRAT1 BRD2 BRD8 BTN2A1 BTN3A1 BTN3A2 BTN3A3 C12orf76 C1orf54 C2 CA14 CACNA1A CACNA1C CACNA1D CACNB1 CAD CALHM2 CAMKK2 CARMIL1 CCDC134 CCDC25 CCHCR1 CDC42BPB CDIPT CDK2AP1 CEP162 CEP170 CFAP251 CFB CGREF1 CIMIP6 CISD2 CKB CLIP1 CLU CNNM2 COA8 COL11A2 COQ10B CORO7 COXFA4L2 CPEB1 CREB3L1 CRELD2 CSDC2 CSDE1 CSTPP1 CTNND1 CYB5R4 CYP2D6 DAXX DDAH2 DDB2 DDHD2 DDR1 DDX39B DDX55 DENND4B DESI1 DGKZ DHX16 DHX35 DIS3L2 DMTF1 DNAH1 DNAJC19 DOC2A DOP1A DXO EGFL8 EHMT2 EIF2B4 EIF4E2 EIF5 ELOVL7 EMILIN1 ENTREP3 EPN2 ERCC8 ERI3 FAAP20 FAM13B FANCL FBXL15 FBXO11 FBXO41 FBXW8 FDPS FERMT3 FGFR1 FHIT FLAD1 FLOT1 FRMD8 FXR1 FYRD1 GAA GABBR1 GAMT GATAD2A GBF1 GID4 GIGYF2 GIT2 GLB1L3 GLT8D1 GLTP GLYCTK GMIP GNL3 GOLPH3L GPSM3 GRIA1 GTF2H3 GTF2H4 H2AC6 HADHB HAX1 HEATR5B HIP1R HIRIP3 HLA-A HLA-B HLA-C HLA-DMA HLA-DQA1 HLA-DRB1 HLA-DRB5 HLA-F HMGA1 HMOX2 HSD17B6 HSD17B8 HSPD1 IFT172 IFT81 IMPDH1 INO80E INTS1 IPO13 IQCE IRF3 ITIH4 ITPR3 JAKMIP1 KATNBL1 KCNN3 KCTD13 KDM2B KIAA1755 KIF21B KIZ KLC1 KMT2E KMT5A KMT5B KNTC1 L3HYPDH L3MBTL2 LCAT LETM2 LIN7B LMAN2L LRP1 LRP4 LRRC43 LRRN3 LRTM2 LSM1 LSM2 LST1 LY6G5C MAD1L1 MADD MAIP1 MANBA MAP4K2 MAPK3 MARK3 MAU2 MAZ MDC1 MDK ME1 MED8 MICALL2 MKS1 MOG MORN1 MPHOSPH9 MRAP2 MRM2 MRPL49 MRPS15 MRTFA MSH5 MTMR11 MTRFR MUSTN1 MVP NAB2 NAGA NCAM1 NDRG4 NDUFA6 NEK1 NEK4 NELFE NEU1 NEURL1 NFKB2 NFKBIL1 NIF3L1 NISCH NME5 NOL4 NOSIP NOTCH4 NQO1 NR1H3 NR2C2AP NRBP1 NRM NSUN6 NT5C2 NT5DC2 NTM OAZ1 OGFOD2 OSBP2 PAM PBRM1 PBX2 PBXIP1 PCCB PCSK4 PDCD11 PDF PEX16 PFDN6 PGBD1 PGM3 PHF1 PHF21A PHF5A PHF7 PIH1D1 PITPNM2 PKNOX2 PLCH2 PLCL1 PLEKHO1 PLPP5 PLXDC1 PMM1 PMVK POLA2 POLR1H POLR3H PPP1R10 PPP1R11 PPP1R13B PPP1R16B PPP2R2A PPP2R5B PPP4C PPRC1 PPT2 PRKCD PRKD1 PRRC2A PRRT1 PRXL2B PSD PSD2 PSMD6 PTBP2 PTK2B PTN PTOV1 PTPA PTPRF PUS7 QTMAN RABGAP1L RALGAPB RALGPS1 RANGAP1 RAP1GAP RBMS3 RCN3 REEP2 REXO1 RFT1 RFTN2 RGL2 RILPL1 RINT1 RNASEH2C RNF112 RNF5 RPRD2 RRP7A RSRC2 RUVBL2 RXRB SBNO1 SDCCAG8 SEC11A SEC14L5 SEC16B SEMA3G SEPTIN3 SERHL2 SEZ6L2 SF1 SFXN2 SFXN5 SGSM2 SHISA8 SIPA1L1 SKIC2 SKIC8 SLC17A7 SLC2A8 SLC43A3 SLC47A1 SLC50A1 SLC66A2 SLC68A1 SLC7A6OS SLTM SMIM29 SMIM45 SMYD5 SNAP91 SNORC SNRNP70 SNU13 SNX17 SNX19 SPATS2L SPCS1 SPNS2 SPOUT1 SPR SREBF2 SRP72 ST13 ST3GAL3 ST7L STAB1 STAMBP STAR SUFU SUGP1 SUGP2 SUGT1 SUPT7L SV2A SYNGAP1 SYNGR1 SZT2 TACC1 TAOK2 TAP1 TAP2 TARS2 TBC1D10B TBC1D17 TBC1D5 TCF4 TCHP TCTN1 THBS3 TKT TLCD3B TMEM161B TMEM219 TMPRSS5 TMX2 TNFRSF14 TNRC6A TNRC6B TNXB TPRKB TRIM26 TRIM27 TRIM8 TRIP6 TRPM3 TRPM4 TSNARE1 TUBGCP6 TWF2 TXNL1 TYW5 UBE2Q1 UBR1 UFM1 ULK2 UQCC5 VARS1 VARS2 VPS37B VPS45 VPS4A VPS52 VWA3A WBP1L WHR1 XPNPEP3 XRCC3 XRCC6 XRN2 YJEFN3 YPEL3 ZC3H7B ZDHHC12 ZFC3H1 ZFP90 ZFYVE21 ZKSCAN3 ZNF184 ZNF23 ZNF253 ZNF322 ZNF513 ZSCAN12 ZSCAN16 ZSCAN23 ZSCAN26 ZSCAN31 ZSCAN9
Column: pcbi.1013303.s010.xlsx-S3_Table_SCZ_risk_genes-GID

Genes (497): ABCB9 ABHD16A ACAD8 ACHE ACO2 ACTR1B ACTR5 ADAM15 ADAMTSL4 ADGRA2 ADGRB1 ADGRB3 ADIPOR2 AGBL5 AGO3 AGPAT1 AIF1 AKAP10 AKT3 ALDH16A1 ALDOA AMBRA1 AMZ1 ANAPC7 ANKHD1 ANKRD13A ANKRD45 ANKS6 ANP32E AP1G1 AP3B2 APOM ARFGAP2 ARHGAP1 ARHGAP9 ARL14EP ARL3 ARMC6 AS3MT ASH1L ASH2L ASPHD1 ASTN1 ATAT1 ATF6B ATG13 ATG16L1 ATG16L2 ATG2A ATP13A1 ATP2A2 ATP5MK ATP6V1G2 ATPAF2 ATXN7L1 B3GAT1 B9D1 BABAM2 BAG6 BAP1 BIN1 BRAT1 BRD2 BRD8 BTN2A1 BTN3A1 BTN3A2 BTN3A3 C12orf76 C1orf54 C2 CA14 CACNA1A CACNA1C CACNA1D CACNB1 CAD CALHM2 CAMKK2 CARMIL1 CCDC134 CCDC25 CCHCR1 CDC42BPB CDIPT CDK2AP1 CEP162 CEP170 CFAP251 CFB CGREF1 CIMIP6 CISD2 CKB CLIP1 CLU CNNM2 COA8 COL11A2 COQ10B CORO7 COXFA4L2 CPEB1 CREB3L1 CRELD2 CSDC2 CSDE1 CSTPP1 CTNND1 CYB5R4 CYP2D6 DAXX DDAH2 DDB2 DDHD2 DDR1 DDX39B DDX55 DENND4B DESI1 DGKZ DHX16 DHX35 DIS3L2 DMTF1 DNAH1 DNAJC19 DOC2A DOP1A DXO EGFL8 EHMT2 EIF2B4 EIF4E2 EIF5 ELOVL7 EMILIN1 ENTREP3 EPN2 ERCC8 ERI3 FAAP20 FAM13B FANCL FBXL15 FBXO11 FBXO41 FBXW8 FDPS FERMT3 FGFR1 FHIT FLAD1 FLOT1 FRMD8 FXR1 FYRD1 GAA GABBR1 GAMT GATAD2A GBF1 GID4 GIGYF2 GIT2 GLB1L3 GLT8D1 GLTP GLYCTK GMIP GNL3 GOLPH3L GPSM3 GRIA1 GTF2H3 GTF2H4 H2AC6 HADHB HAX1 HEATR5B HIP1R HIRIP3 HLA-A HLA-B HLA-C HLA-DMA HLA-DQA1 HLA-DRB1 HLA-DRB5 HLA-F HMGA1 HMOX2 HSD17B6 HSD17B8 HSPD1 IFT172 IFT81 IMPDH1 INO80E INTS1 IPO13 IQCE IRF3 ITIH4 ITPR3 JAKMIP1 KATNBL1 KCNN3 KCTD13 KDM2B KIAA1755 KIF21B KIZ KLC1 KMT2E KMT5A KMT5B KNTC1 L3HYPDH L3MBTL2 LCAT LETM2 LIN7B LMAN2L LRP1 LRP4 LRRC43 LRRN3 LRTM2 LSM1 LSM2 LST1 LY6G5C MAD1L1 MADD MAIP1 MANBA MAP4K2 MAPK3 MARK3 MAU2 MAZ MDC1 MDK ME1 MED8 MEF2B MICALL2 MKS1 MOG MORN1 MPHOSPH9 MRAP2 MRM2 MRPL49 MRPS15 MRTFA MSH5 MTMR11 MTRFR MUSTN1 MVP NAB2 NAGA NCAM1 NDRG4 NDUFA6 NEK1 NEK4 NELFE NEU1 NEURL1 NFKB2 NFKBIL1 NIF3L1 NISCH NME5 NOL4 NOSIP NOTCH4 NQO1 NR1H3 NR2C2AP NRBP1 NRM NSUN6 NT5C2 NT5DC2 NTM OAZ1 OGFOD2 OSBP2 PAK6 PAM PBRM1 PBX2 PBXIP1 PCCB PCSK4 PDCD11 PDF PEX16 PFDN6 PGBD1 PGM3 PHF1 PHF21A PHF5A PHF7 PIH1D1 PITPNM2 PKNOX2 PLCH2 PLCL1 PLEKHO1 PLPP5 PLXDC1 PMM1 PMVK POLA2 POLR1H POLR3H PPP1R10 PPP1R11 PPP1R13B PPP1R16B PPP2R2A PPP2R5B PPP4C PPRC1 PPT2 PRKCD PRKD1 PRRC2A PRRT1 PRXL2B PSD PSD2 PSMD6 PTBP2 PTK2B PTN PTOV1 PTPA PTPRF PUS7 QTMAN RABGAP1L RALGAPB RALGPS1 RANGAP1 RAP1GAP RBMS3 RCN3 REEP2 REXO1 RFT1 RFTN2 RGL2 RILPL1 RINT1 RNASEH2C RNF112 RNF5 RPRD2 RRP7A RSRC2 RUVBL2 RXRB SBNO1 SDCCAG8 SEC11A SEC14L5 SEC16B SEMA3G SEPTIN3 SERHL2 SEZ6L2 SF1 SFXN2 SFXN5 SGSM2 SHISA8 SIPA1L1 SKIC2 SKIC8 SLC17A7 SLC2A8 SLC43A3 SLC47A1 SLC50A1 SLC66A2 SLC68A1 SLC7A6OS SLTM SMIM29 SMIM45 SMYD5 SNAP91 SNORC SNRNP70 SNU13 SNX17 SNX19 SPATS2L SPCS1 SPNS2 SPOUT1 SPR SREBF2 SRP72 ST13 ST3GAL3 ST7L STAB1 STAMBP STAR SUFU SUGP1 SUGP2 SUGT1 SUPT7L SV2A SYNGAP1 SYNGR1 SZT2 TACC1 TAOK2 TAP1 TAP2 TARS2 TBC1D10B TBC1D17 TBC1D5 TCF4 TCHP TCTN1 THBS3 TKT TLCD3B TMEM161B TMEM219 TMPRSS5 TMX2 TNFRSF14 TNRC6A TNRC6B TNXB TPRKB TRIM26 TRIM27 TRIM8 TRIP6 TRPM3 TRPM4 TSNARE1 TUBGCP6 TWF2 TXNL1 TYW5 UBE2Q1 UBR1 UFM1 ULK2 UQCC5 VARS1 VARS2 VPS37B VPS45 VPS4A VPS52 VWA3A WBP1L WHR1 XPNPEP3 XRCC3 XRCC6 XRN2 YJEFN3 YPEL3 ZC3H7B ZDHHC12 ZFC3H1 ZFP90 ZFYVE21 ZKSCAN3 ZNF184 ZNF23 ZNF253 ZNF322 ZNF513 ZSCAN12 ZSCAN16 ZSCAN23 ZSCAN26 ZSCAN31 ZSCAN9
Column: pcbi.1013303.s010.xlsx-S3_Table_SCZ_risk_genes-gene_name

Genes (183): ABCA1 ABCA8 ACAA2 ACACB ACD ACP2 ADAM10 AMBRA1 AMFR ANKRD13A ANKS1A APOA1 ARFGAP2 ARHGAP1 ARMC2 ARSG ATG13 ATP6V1B2 BAZ1B BBS2 BCL7B BEST1 BLTP3A BUD13 BUD23 C16orf86 C18orf32 CACNB1 CARMIL2 CASC3 CCDC159 CCDC92 CD40 CDK12 CELF1 CENPT CEP164 CIAPIN1 CKAP5 COQ9 CPNE2 CPSF7 CREB3L1 CSGALNACT1 CSTPP1 CTCF CX3CL1 CXXC1 CYB561A3 DAGLA DDB1 DDB2 DGKZ DHX37 DNTTIP1 DOK4 DPEP2 DUS2 DYM EDC4 EIF2B1 ELMO3 ENKD1 ERBB2 ERCC1 ESRP2 EXOC3L1 FADS2 FHOD1 FNBP4 GIT2 GLUL GRB7 GSDMB HERPUD1 HEYL HSD11B2 HSD17B11 HSF4 ILRUN INTS10 KANK2 KBTBD4 LCAT LDAH LDLR LILRB2 LRP4 MACF1 MADD MATCAP1 MBD1 MDK MED1 MED24 MINDY2 MLXIPL MMAB MSL1 MT1E MT1X MTCH2 MTRFR MVK MYO5B NCOR2 NDUFS3 NFATC3 NIPSNAP3B NLRC5 NOL3 NR1H3 NRN1L NSMCE2 NSUN5 NT5DC2 NUDC NUDT21 NUP160 NUP93 NUTF2 OGFOD1 ORMDL3 PABPC4 PACSIN3 PARD6A PCSK7 PGAP3 PITPNM2 PLA2G15 PLLP PLTP POLA2 POLR2C PPP1R1B PRMT7 PSMB10 PSMC3 PSME3IP1 PSRC1 PTPRJ RAB3IL1 RANBP10 RARA RFLNA RILPL1 RIPOR1 RNF214 RSPRY1 SIDT2 SIK3 SLC12A4 SLC35H1 SLC38A11 SLC44A1 SLC7A6 SLC7A6OS SLC9A5 SLTM SNRPC SPI1 STAC2 STARD3 STX1A SYT7 SYTL1 TBL2 TFPT THRA TKFC TMC4 TMEM138 TMEM208 TRPV4 TSNAXIP1 UBE2C UBE3B YDJC ZDHHC1 ZDHHC18 ZFP90 ZNF664 ZPR1
Column: pcbi.1013303.s011.xlsx-S4_Table_Other_diseases-HDL

Genes (418): AARSD1 ABCA7 ABCC2 ABHD16A ACAP3 ACER3 ACLY ADAM15 ADAMTS4 ADAMTSL4 ADCY3 ADCY7 ADD3 AGER AGPAT1 AK3 AKNA AMT AOC2 APEH APH1A APOBEC3G APOM ARAP3 ARFRP1 ARIH2 ARNT ARPC2 ASCC2 ASH1L ASXL1 ATAT1 ATF6B ATG16L1 ATP6V0A1 ATRIP ATXN2L BAG6 BCAP29 BCL11A BECN1 BLTP1 BRD2 BRD7 BRWD1 BUD31 C2 C6orf136 CACNA2D2 CACNB1 CAMSAP1 CARM1 CASC3 CCDC183 CCDC51 CCNL2 CCNY CD74 CDC42 CDC42SE1 CDK11A CDK11B CDK12 CELA3A CEP192 CEP43 CEP76 CERS2 CFB CIART CLEC16A CLK2 CLN3 CNP COASY COG5 COL27A1 COL5A3 COL7A1 COMMD7 CPEB3 CREM CUL2 CUTC CYLD DAB2 DAG1 DALRD3 DAP3 DAZAP1 DCST2 DDAH2 DDR1 DDX39B DDX59 DEMA1 DGKD DHX16 DHX58 DIPK1B DNAI4 DNAJC27 DNAJC7 DNLZ DNMT3A DOCK9 DPM3 DUS4L DVL1 DXO DYNC2LI1 EFNA1 EGFL7 EGFL8 EHMT2 EIF2D EIF3C EMSY ENSA ENTPD7 ENTR1 ENTREP3 ERAP2 ERBB2 ERRFI1 EZH1 FAM161A FCHSD1 FCMR FDPS FKBP10 FNDC4 FNIP1 FOSL2 GABBR1 GABPB2 GHDC GIGYF2 GLMN GMPPB GNAI2 GNG12 GPANK1 GPR35 GPSM1 GPSM3 GSDMB GTF2H4 HEATR3 HELZ2 HINT1 HLA-B HLA-C HLA-DMA HLA-DMB HLA-DQA1 HLA-DQB1 HLA-DQB2 HLA-DRB1 HLA-DRB5 HSPG2 IDE IFRD2 IFT172 IL18R1 IL1R1 IL1R2 IMPDH2 INKA1 INPP5D INPP5E INTS11 IP6K1 IP6K2 IRF1 ITSN2 JAK2 KAT2A KEAP1 KLHDC8B KRI1 LAMB1 LAMB2 LCN10 LCN6 LIME1 LITAF LNPEP LRCH4 LRRC32 LSM2 LST1 LYZ MAMDC4 MAP3K8 MAP4K4 MARCHF5 MBD3 MDC1 MED1 MED24 MIB2 MIEF1 MIER1 MINDY1 MLX MON1A MOSPD3 MRPL20 MSH5 MST1 MST1R MSTO1 MUC1 MXRA8 NAA40 NACC2 NADK NAGLU NBL1 NCKIPSD NCOA1 NDST1 NDUFAF3 NELFE NEU1 NF2 NFKBIL1 NICN1 NKIRAS2 NME6 NOTCH1 NOTCH4 NRM NUPR1 ODAD4 ORMDL3 OSMR P3H4 P4HA2 P4HTM PALB2 PAPOLG PARD3 PARK7 PCMTD2 PCOLCE PDIA4 PDLIM4 PER3 PEX13 PFKFB2 PFKFB4 PGAP3 PI4KB PIP5K1A PLEKHH2 PLEKHH3 PLGRKT PLXNB1 PMPCA POFUT1 POGZ PPIL2 PPOX PPP1R1B PPT2 PRKAA1 PRKAR2A PRPF3 PRPF6 PRRC2A PRRT1 PRUNE1 PSMB8 PSMB9 PSME3 PTPN2 PUS10 PUSL1 QARS1 QRICH1 QSOX2 QTRT1 RABEP2 RABL6 RAD50 RAMP2 RAPGEF6 RAPGEFL1 RARA RAVER1 RBM22 RBM5 RBM6 RGL2 RGS14 RGS19 RIC1 RNASET2 RNF123 RNF145 RNF5 RPRD2 RTEL1 RUSC1 RXRB SAMD10 SAMD11 SANBR SAPCD1 SAXO6 SBNO2 SCAMP3 SCNM1 SCNN1D SDF4 SDHC SEC14L2 SEC16A SEMA3B SEMA3F SEMA6C SEPTIN8 SERBP1 SF3A1 SGF29 SGIP1 SH2B1 SHC1 SHISA5 SHROOM1 SKIC2 SLC11A1 SLC22A4 SLC22A5 SLC25A20 SLC26A6 SLC33A2 SLC35E2B SLC39A7 SLC50A1 SNAPC4 SNED1 SNX27 SPATA6L SPNS1 SRGAP2 SRRT STARD3 STAT3 STAT5A STAT5B STK36 SULT1A1 SULT1A2 SYNGAP1 TAB1 TAP2 TAPBP TARS2 TCEA2 TCF19 TCOF1 TENT4B THBS3 THRA TM9SF4 TMBIM1 TMCO4 TMEM141 TMEM256 TMEM259 TMEM52 TMEM9 TNC TNFRSF6B TNIP1 TNNT2 TNXB TRAF2 TRAF3IP3 TRAIP TRRAP TSPAN14 TTC33 TUBG2 TUFM TYK2 UBA7 UBAC1 UBAC2 UCKL1 USP19 USP21 USP25 USP34 USP4 USP40 VARS1 VARS2 VPS45 VPS52 WDR46 WDR6 WHR1 WHRN WNT11 XPO1 XPO6 YDJC ZBTB40 ZFP36L2 ZGPAT ZKSCAN5 ZMAT5 ZNF300 ZNF512B
Column: pcbi.1013303.s011.xlsx-S4_Table_Other_diseases-IBD

Genes (462): ABCB9 ABHD14A ABHD16A ACO2 ACP2 ALAS1 AMBRA1 AMFR AMT ANAPC5 ANKRD10 AOPEP AP3B1 AP3M1 APEH ARAP3 ARB2A AREL1 ARFGAP2 ARHGAP1 ARIH2 ARL3 ASCC3 ASPG ATAT1 ATG13 ATRIP AUTS2 BAP1 BBS2 BMP1 BOC BPTF BRAT1 BRD3 BTF3L4 BTN2A1 BTN2A2 BTN3A1 BTN3A2 BTN3A3 CACNA2D1 CACNA2D2 CALHM2 CAMK2G CAMKK2 CBX4 CCDC51 CCDC68 CCDC88B CCDC9 CCHCR1 CD2BP2 CD40 CDA CDC42BPB CDK2AP1 CDK5RAP2 CELF1 CEP170 CGN CHD3 CHN1 CHST12 CHURC1 CKB CLEC3B CLIP2 CNNM2 COA8 COL7A1 COMTD1 COQ10B COQ5 CPEB2 CPNE8 CPSF7 CREB1 CREB3L1 CSF3R CSRNP1 CSTPP1 CTBP1 CTC1 CTDP1 CTNNBL1 CTNND1 CTSA CYB561A3 DAG1 DAGLA DALRD3 DARS2 DAXX DCAF1 DCAF17 DCAF5 DDB1 DDB2 DDR1 DDX1 DENND1A DENND1B DENND4A DESI1 DGKZ DIMT1 DIS3L DLST DMTN DNAH1 DNAI4 DNAJC4 DNALI1 DUS1L DYNC1I2 EHMT1 EHMT2 EIF2B1 ELN EP300 EPB41L3 ERCC6L2 EXOC3L4 EXOSC1 FADS2 FAM114A2 FAM120A FAM120AOS FAM168A FANCL FARSA FASTKD2 FBXO10 FERMT3 FHIP2B FHL3 FKBP2 FLOT1 FLOT2 FNBP4 FOXP2 FUOM GALK2 GAPVD1 GBF1 GCKR GCN1 GFM1 GIGYF2 GLE1 GLT8D1 GLYCTK GMPPB GNL3 GOLGA1 GPR137 GPR155 GRHPR GTF2H4 GTF2I GTF2IRD1 H2AC6 HEXD HFE HIRIP3 HLA-C HMGN4 HR HYAL3 IFRD2 IHO1 IMMP1L IMPDH2 INPP4A INPP4B INTS14 IP6K1 IP6K2 IPO11 ITGA6 ITGAL ITIH4 ITPR3 IVD KCTD13 KDR KIAA1755 KIF15 KIF21A KLC1 KLHDC10 KLHDC2 KLHDC8B KLHL20 KMT5A KMT5B KRTCAP3 L3MBTL2 LAMB2 LARGE2 LAT2 LIPT1 LOXL1 LRP4 LRRK2 MACF1 MACROD1 MAD1L1 MADD MAEA MAN1B1 MAP7D1 MAPK8IP1 MAPKAP1 MARCHF5 MARK2 MARK3 MARS1 MBP MDC1 MDH1B MDK MED19 METTL14 METTL15 METTL21A METTL8 MFAP3 MICA MICALL2 MLH3 MNMIP1 MOSMO MPHOSPH9 MPV17 MRPL45 MRPL48 MRPS11 MRPS14 MRPS15 MRPS18B MRTFA MSH5 MST1 MST1R MTCH2 MTRFR MTRR MUSTN1 MYEF2 MYO1D NCAM1 NCAPG NCF1 NCKIPSD NEK4 NEK9 NICN1 NISCH NOTCH4 NPEPPS NR1H3 NRBP1 NRDC NRM NT5C2 NT5DC2 NTRK3 NUP160 NUP93 OGFOD2 OLFML2A OPTN P2RX4 P4HTM PBRM1 PCBP4 PCDHGC3 PCIF1 PCMTD2 PDCD10 PDK1 PDZK1IP1 PER1 PEX16 PGBD1 PGF PGPEP1 PHF1 PHF2 PHF21A PHF7 PLAGL1 PLCB3 PLEKHG3 PLPP5 PLXNB1 PML PMM1 PNPLA7 POC1A PPIL2 PPM1G PPM1M PPP1R13B PPP1R18 PPP1R7 PPP3CA PPP4C PPP6C PRKAR2A PRKCD PRRC2A PSAP PSEN2 PSMC3 PTBP2 PTGER3 PTPDC1 PTPMT1 PTPRJ PXN QARS1 QRICH1 QTMAN RAB6A RABEPK RABGAP1L RABGEF1 RAD23A RALGPS1 RANGAP1 RASSF1 RBM5 RBM6 RBX1 RC3H1 RCC1L REEP4 RELT RERE RFT1 RHOA RING1 RMDN3 RNF123 RNF40 RPS6KA4 RPS6KL1 SAXO4 SCAF4 SCRN3 SDCCAG8 SDHAF2 SECTM1 SELENOH SEMA3B SEMA3F SEMA3G SGIP1 SH3BP2 SHISA5 SKAP1 SLC25A17 SLC25A20 SLC26A6 SLC35D1 SLC43A1 SLC43A3 SLC75A1 SNED1 SNU13 SNX11 SPINDOC SRC SSRP1 ST3GAL2 STAB1 STIMATE STK40 SUDS3 SUSD3 SYNE1 SYNE2 TAL1 TANK TAOK2 TAOK3 TBC1D10B TCAIM TCF4 TDRD3 TECPR2 THRAP3 TKFC TKT TLE4 TLR4 TMEM106B TMEM120A TMEM138 TMEM161B TMEM184A TMEM214 TMX2 TNFAIP2 TNXB TPCN2 TRAIP TRIM38 TRIM8 TRMT61A TRPT1 TSNARE1 TTC12 TTC39A UBA7 UBE2C UBE2Z UBE3B UGGT1 UGGT2 UNC119 UNC13D URI1 USP19 USP28 USP4 VARS2 VEGFB VPS26B VPS37B VPS52 VRK2 VSIG10 WDR6 WNK2 XPNPEP3 YPEL3 ZBTB25 ZC3H7B ZCCHC2 ZCCHC7 ZDHHC21 ZDHHC3 ZDHHC5 ZFTA ZFYVE21 ZKSCAN3 ZKSCAN4 ZKSCAN7 ZNF197 ZNF335 ZNF445 ZNF462 ZNF585B ZNF852 ZRANB2 ZSCAN9 ZSWIM8 ZW10
Column: pcbi.1013303.s011.xlsx-S4_Table_Other_diseases-MDD

Genes (322): AARS2 ABHD16A ABI2 ACER3 AFF3 AGER AGFG2 AGPAT1 AIF1 AIRIM AP4B1 APOBEC3C APOBEC3G APOM ARHGAP9 ARHGEF10L ARMC2 ATAT1 ATF6B ATG4D ATG5 ATP13A2 AZGP1 BAD BAG6 BAK1 BCL2L11 BCL9L BRD10 BRD2 C2 C4A C5 C6orf136 CAMLG CARM1 CASC3 CCDC136 CCDC159 CCDC88B CCHCR1 CD2BP2 CD40 CDC37 CDC42BPG CDK12 CDK5RAP2 CDKL3 CEP192 CEP250 CEP43 CEP68 CES4A CFAP119 CFB CFLAR CHST10 CNTRL COG6 CROCC CRTC1 CRTC2 CRYZL1 CS CSF2RB DAXX DCLRE1B DCTN2 DDAH2 DDR1 DDX39B DDX46 DDX6 DHX16 DNMT1 DXO EGFL8 EHMT2 EMSY ERBB2 ESRRA ESYT1 ETV7 FAM177A1 FBH1 FBXW2 FCGR3A FHL3 FLOT1 FMNL2 FRYL GABBR1 GAL3ST4 GPANK1 GPSM3 GRB7 GSDMB GTF2H4 HERPUD1 HIPK1 HLA-A HLA-B HLA-C HLA-DMA HLA-DMB HLA-DOA HLA-DPA1 HLA-DPB1 HLA-DQA1 HLA-DQB1 HLA-DQB2 HLA-DRB1 HLA-DRB5 HLA-F HMBS HMGA1 HYOU1 IFNGR2 IFT46 IL15RA IL6R ILF3 INF2 INPP5B ITPR3 JADE2 JDP2 KLHL20 LDLR LEMD2 LONRF2 LRCH4 LRIG2 LSM2 LST1 LTB LY6G5C MAGI3 MAST3 MAU2 MDC1 MDN1 MED24 METTL1 MICA MORN1 MRPS18B MSH5 MTA1 MXD4 NAA40 NAB1 NBEAL1 NBPF1 NDUFA7 NEIL2 NELFE NEU1 NFKBIL1 NFS1 NOTCH4 NR2C2AP NRM NRXN2 NUDT14 NUDT22 NUMB ORAI3 ORMDL3 PACS2 PADI2 PAN2 PANK4 PAPOLG PAQR5 PBX2 PCOLCE PEAK1 PFDN6 PFKL PGAP3 PGBD1 PHF1 PHF19 PHF20L1 PHLDB1 PHTF1 PIP4K2C PLCB3 PLCH2 PLCL1 POLR1H PPHLN1 PPIL2 PPIL3 PPP1R10 PPP1R14B PPP1R18 PPP1R1B PPP6R3 PPT2 PRDX5 PROSER3 PRR14 PRRC2A PRRT1 PRSS53 PRXL2B PSMB8 PSMB9 PSMD5 PSORS1C1 PSTPIP1 PTPN1 PTPN2 PTPN22 PTPRS PUS10 PYGM QTRT1 R3HDM2 RAB14 RAPGEFL1 RAPH1 RARA RASGRP2 RAVER1 RBM17 RER1 RGL2 RING1 RIPOR3 RNASET2 RNF5 RPLP1 RPS6KA2 RPS6KA4 RTEL1 RXRB SAMD10 SANBR SAPCD1 SCAPER SDHAF2 SDHB SEC24A SEPTIN1 SF1 SH3BP2 SKIC2 SLAIN2 SLC1A4 SLC38A6 SLC39A7 SLC44A2 SMARCA4 SMARCC2 SON SPIRE1 SPRED2 SRCAP SRPK1 STAC2 STARD3 STAT4 STX4 SUGP2 SUOX SYNGAP1 TAB1 TAF6 TAP1 TAP2 TAPBP TCEA2 TCF19 TEC THRA TKFC TMEM225B TMEM50B TMEM94 TNFRSF14 TNXB TPRA1 TRAF1 TRIM26 TRIM33 TRIM4 TRPT1 TSC22D4 TSPAN3 TYK2 UBE2B UCKL1 UQCC2 USP34 USP37 VARS1 VARS2 VEGFB VPS45 VPS52 WDR46 WHR1 YDJC ZFYVE28 ZKSCAN3 ZKSCAN4 ZKSCAN8 ZNF3 ZNF334 ZNF335 ZNF438 ZNF764 ZNF821 ZSCAN12 ZSCAN21 ZSCAN23 ZSCAN25 ZSCAN26 ZSCAN9
Column: pcbi.1013303.s011.xlsx-S4_Table_Other_diseases-RA

Paper: PMC12303388
